Paper: PMC10964018
Source: Rummagene, which extracts columns of genes from supplementary tables. Genes are given as human symbols even where the study used another organism, and not in the table's order.

Column: fphar-15-1363415.nxml-TABLE_3-Gene
Genes (5): IGF1R MAPK1 EGFR ESR1 PTPN1

Column: fphar-15-1363415.nxml-TABLE_3-Gene_1
Genes (5): SRC GRB2 PIK3R1 AKT1 IGF1
